Paper: PMC9130269
Source: Rummagene, which extracts columns of genes from supplementary tables. Genes are given as human symbols even where the study used another organism, and not in the table's order.

Column: 41598_2022_12676_MOESM2_ESM.xlsx-Table_S1-Table_S1_Necroptosis-related_genes
Caption: with genes from GSE65904 dataset to obtain a total of 65 necroptosis-related genes (Table **S1**)  Supplementary Tables
Genes (67): ALK, APP, ATRX, AXL, BACH2, BCL2, BCL2L11, BNIP3, BRAF, CASP8, CD40, CDKN2A, CFLAR, CYLD, DIABLO, DNMT1, EGFR, FADD, FAS, FASLG, FLT3, GATA3, HAT1, HDAC9, HSP90AA1, HSPA4, ID1, IDH1, IDH2, IPMK, ITPK1, KLF9, LEF1, MAP3K7, MAPK8, MLKL, MPG, MYC, MYCN, OTULIN, PANX1, PLK1, RIGI, RIPK1, RIPK3, RNF31, SIRT1, SIRT2, SIRT3, SLC39A7, SPATA2, SQSTM1, STAT3, STUB1, TARDBP, TERT, TLR3, TNF, TNFRSF1A, TNFRSF1B, TNFRSF21, TNFSF10, TRAF2, TRIM11, TSC1, USP22, ZBP1

Column: 41598_2022_12676_MOESM2_ESM.xlsx-Table_S2-Table_S2_547_genes_representing_22_immune_cell_types
Caption: with genes from GSE65904 dataset to obtain a total of 65 necroptosis-related genes (Table **S1**)  Supplementary Tables
Genes (519): ABCB4, ABCB9, ACAP1, ACHE, ACP5, ADAM28, ADAMDEC1, ADAMTS3, ADGRE1, ADGRE2, ADGRE3, ADGRG3, ADRB2, AIF1, AIM2, ALOX15, ALOX5, AMPD1, ANGPT4, ANKRD55, APOBEC3A, APOBEC3G, APOL3, APOL6, AQP9, ARHGAP22, ARRB1, ASGR1, ASGR2, ATP8B4, AZU1, BACH2, BANK1, BARX2, BCL11B, BCL2A1, BCL7A, BEND5, BFSP1, BHLHE41, BIRC3, BLK, BMP2K, BPI, BRAF, BRSK2, BST1, BTNL8, C1orf54, C3AR1, C5AR1, C5AR2, CA8, CAMP, CASP5, CCDC102B, CCL1, CCL13, CCL14, CCL17, CCL18, CCL19, CCL20, CCL22, CCL23, CCL4, CCL5, CCL7, CCL8, CCND2, CCR10, CCR2, CCR3, CCR5, CCR6, CCR7, CD160, CD180, CD19, CD1A, CD1B, CD1C, CD1D, CD1E, CD2, CD209, CD22, CD244, CD247, CD27, CD28, CD300A, CD33, CD37, CD38, CD3D, CD3E, CD3G, CD4, CD40, CD40LG, CD5, CD6, CD68, CD69, CD7, CD70, CD72, CD79A, CD79B, CD80, CD86, CD8A, CD8B, CD96, CDA, CDC25A, CDH12, CDHR1, CDK6, CEACAM3, CEACAM8, CEMP1, CFP, CHI3L1, CHI3L2, CHST15, CHST7, CLC, CLEC10A, CLEC2D, CLEC4A, CLEC7A, CLIC2, CMA1, CMKLR2, COL8A2, COLQ, CPA3, CR2, CREB5, CRISP3, CRTAM, CRYBB1, CSF1, CSF2, CSF3R, CST7, CTLA4, CTSG, CTSW, CXCL10, CXCL11, CXCL13, CXCL3, CXCL5, CXCL9, CXCR1, CXCR2, CXCR5, CXCR6, CYP27A1, CYP27B1, DACH1, DAPK2, DCSTAMP, DEFA4, DENND5B, DEPDC5, DGKA, DHRS11, DHX58, DPEP2, DPP4, DSC1, DUSP2, EAF2, EBI3, EFNA5, EGR2, ELANE, EPB41, EPHA1, EPN2, ETS1, ETV3, FAM124B, FAM174B, FASLG, FBXL8, FCER1A, FCER2, FCGR2B, FCGR3B, FCMR, FCN1, FCRL2, FES, FFAR2, FLT3LG, FLVCR2, FOSB, FOXP3, FPR1, FPR2, FPR3, FRK, FRMD4A, FRMD8, FZD2, FZD3, GAL3ST4, GALR1, GASK1B, GFI1, GGT5, GIPR, GNG7, GNLY, GPC4, GPR171, GPR18, GPR183, GPR19, GPR25, GPR65, GRAP2, GSTT1, GYPE, GZMA, GZMB, GZMH, GZMK, GZMM, H2AC8, HAL, HCK, HDC, HESX1, HHEX, HIC1, HK3, HLA-DOB, HLA-DQA1, HNMT, HOXA1, HPGDS, HPSE, HRH1, HSPA6, HTR2B, ICA1, ICOS, IDO1, IFI44L, IFNA10, IFNG, IGSF6, IL12B, IL12RB2, IL17A, IL18R1, IL18RAP, IL1A, IL1B, IL21, IL26, IL2RA, IL2RB, IL3, IL33R, IL4, IL4R, IL5, IL5RA, IL7, IL7R, IL9, INKA2, IRAG2, IRF8, ITK, KCNA3, KCNG2, KIR2DL1, KIR2DL4, KIR2DS4, KIR3DL2, KIRREL1, KLRB1, KLRC3, KLRC4, KLRD1, KLRF1, KLRG1, KLRK1, KYNU, LAG3, LAIR2, LAMP3, LAT, LCK, LEF1, LHCGR, LILRA2, LILRA3, LILRA4, LILRB2, LIME1, LST1, LTA, LTB, LTC4S, LY86, LY9, MACF1, MAGEA11, MAK, MAN1A1, MANEA, MAP3K13, MAP4K1, MAP4K2, MAP9, MARCHF3, MARCO, MAST1, MBL2, MEFV, MEP1A, MGAM, MICAL3, MMP12, MMP25, MMP9, MNDA, MROH7, MS4A1, MS4A2, MS4A3, MS4A6A, MSC, MXD1, MYB, MZB1, NAALADL1, NCF2, NCOR2, NCR3, NFE2, NIPSNAP3B, NKG7, NLRP3, NMBR, NME8, NOD2, NOX3, NPAS1, NPIPB15, NPL, NR4A3, NTN3, NTRK1, ORC1, OSM, P2RX1, P2RX5, P2RY10, P2RY13, P2RY14, P2RY2, PADI4, PAQR5, PASK, PAX7, PBXIP1, PCDHA5, PDCD1, PDCD1LG2, PDE6C, PDK1, PGGHG, PGLYRP1, PIK3IP1, PKD2L2, PLA1A, PLA2G7, PLCH2, PLEKHF1, PLEKHG3, PMCH, PNOC, PPBP, PPFIBP1, PRF1, PRG2, PRR5L, PSG2, PTGDR, PTGER2, PTGIR, PTPRCAP, PTPRG, PVRIG, QPCT, RAB27B, RADX, RALGPS2, RASA3, RASGRP2, RASGRP3, RASSF4, RCAN3, REN, RENBP, REPS2, RGS1, RGS13, RIPOR2, RNASE2, RNASE6, RPL10L, RRP12, RRP9, RSAD2, RUBCNL, RYR1, S100A12, S1PR5, SAMSN1, SCN9A, SEC31B, SELL, SEPTIN5, SEPTIN8, SERGEF, SH2D1A, SIGLEC1, SIK1, SIRPG, SIT1, SKA1, SKAP1, SLAMF1, SLAMF8, SLC12A1, SLC12A8, SLC15A3, SLC2A6, SLC7A10, SLCO5A1, SMPD3, SMPDL3B, SOCS1, SP140, SPAG4, SPIB, SPOCK2, SSX1, ST3GAL6, ST6GALNAC4, ST8SIA1, STAP1, STEAP4, STXBP6, TBX21, TCF7, TCL1A, TEC, TEP1, TGM5, TLR2, TLR7, TLR8, TMEM156, TMEM255A, TNFAIP6, TNFRSF10C, TNFRSF11A, TNFRSF13B, TNFRSF17, TNFRSF4, TNFSF14, TNIP3, TOP6BL, TPSAB1, TRAF4, TRAT1, TREM1, TREM2, TREML2, TRIB2, TRPM4, TRPM6, TSHR, TTC38, TXK, TYR, UBASH3A, UGT1A8, UGT2B17, UPK3A, VILL, VNN1, VNN2, VPREB3, WNT5B, WNT7A, ZAP70, ZBP1, ZBTB10, ZBTB32, ZFP36L2, ZNF135, ZNF165, ZNF222, ZNF286A, ZNF324, ZNF442

Column: 41598_2022_12676_MOESM2_ESM.xlsx-Table_S3-Table_S3_47_immune_checkpoints
Caption: with genes from GSE65904 dataset to obtain a total of 65 necroptosis-related genes (Table **S1**)  Supplementary Tables
Genes (47): ADORA2A, BTLA, BTNL2, CD160, CD200, CD200R1, CD244, CD27, CD274, CD276, CD28, CD40, CD40LG, CD44, CD48, CD70, CD80, CD86, CTLA4, HAVCR2, HHLA2, ICOS, ICOSLG, IDO1, IDO2, KIR3DL1, LAG3, LAIR1, LGALS9, NRP1, PDCD1, PDCD1LG2, TIGIT, TMIGD2, TNFRSF14, TNFRSF18, TNFRSF25, TNFRSF4, TNFRSF8, TNFRSF9, TNFSF14, TNFSF15, TNFSF18, TNFSF4, TNFSF9, VSIR, VTCN1
